Source: Rummagene, which extracts columns of genes from supplementary tables. Genes are given as human symbols even where the study used another organism, and not in the table's order.

Genes (19): PGRMC1, CLU, PF4, PRKAR2B, SPARC, ITGA2B, NRGN, H2AC6, F13A1, PPBP, TUBB1, MYL9, CCL5, CAVIN2, CST3, VCL, GNG11, MPIG6B, TREML1
Column: medi-105-e47588-s001.xlsx-Table_S8-cluster7

Paper: PMC12908807
